Paper: PMC10472197
Source: Rummagene, which extracts columns of genes from supplementary tables. Genes are given as human symbols even where the study used another organism, and not in the table's order.

Column: bcd-23-0043_table_s1_suppst1.xlsx-Patients_info_SCRNAseq-Unnamed_1
Genes (7): NRAS TET2 DNMT3A NPM1 STAG2 IDH2 PTPN11

Column: bcd-23-0043_table_s7_suppst7.xlsx-Sheet1-gene
Genes (186): EFHD2 CXCL12 C11orf96 TIMP1 RAN MYO1B RFX2 LTBP2 CRY1 ABL2 ISLR NFATC1 TGFBI CXCL8 NFKB1 CXCL3 TNFRSF12A GAS6 RPL5 CHD7 NFATC2 ANXA1 TF RPS15A PABPC4 CAST GNG5 TRAF3IP2 KIAA1217 SMAD3 DOT1L AXL MSC KITLG RAPH1 LGALS3 IGF2 EAF1 PSAP LRP1 CD59 ETS2 EMP1 MYOF ABCA8 AKIRIN2 CXCL2 LRRFIP1 KLF13 BLTP3B S100A10 LPL CFD CHMP4B ELL FBN1 MEDAG IPO5 ITGA1 ANKRD28 RPL23 ITGA5 SCUBE1 PKM ITPRIP SPAG9 SPHK1 NFKBIB ADGRE5 CXXC5 RELT COL6A3 CD44 PTGDS FN1 CHL1 HMGA1 VCAM1 EHD1 SGK1 COL6A2 BMP2 GFPT2 NOP16 ZC3H12A GAL FRZB ADAMTS4 DAB2 GABPB1 PLAU FOSL1 SDC2 LMNA UGCG OLFML3 SOD2 MLF1 TUBA1C RAPGEF2 EMP3 ITIH5 ANXA2 RGCC TMSB10 RELB HAS2 TRAM1 SVEP1 ZBTB21 LEPROT PIM3 COL4A2 RABGEF1 BTG3 REL MAP3K8 DDX21 MFSD2A PTGS2 MAGT1 COL28A1 TACC1 SERPINE1 IRF2BP2 VEGFA TAGLN2 ABCA6 DUSP8 TOMM34 CTSB FAT1 GAPDH PLOD2 PTPRE BZW1 DUSP6 PDGFRA ZBTB43 TMEM209 PLIN2 TNFAIP8 PPP2CA NTRK2 S100A6 AHNAK LEPR GPRC5A ZNF503 ICAM1 SLC39A14 CBLB DUSP5 ANGPTL2 UPP1 SGCB PDLIM4 PSME4 ARRDC3 COL5A3 SLC12A2 GSPT1 ELL2 SMIM3 SHPRH BHLHE40 BATF3 RPL4 SOX9 AHR NFKBIA SVIL INHBA ARPC5L GLUD1 MYC RANBP2 PHLDA1 TUBB6 SMAD7 HNRNPA1 PHLDA2 TUBB2A SPRY2 TXN HIF1A
